Source: Rummagene, which extracts columns of genes from supplementary tables. Genes are given as human symbols even where the study used another organism, and not in the table's order.

Genes (210): ABCE1, AMBRA1, ARFIP2, ATAD3A, ATF4, ATG12, ATG13, ATG14, ATG2A, ATG2B, ATG3, ATG4A, ATG4B, ATG4C, ATG4D, ATG5, ATG7, ATG9A, ATG9B, ATP13A2, ATP1B1, ATP5IF1, BCAS3, BCL2L1, BCL2L13, BECN1, BNIP3, BNIP3L, CALCOCO2, CAMKK2, CANX, CDC37, CERS1, CHCHD3, CHUK, CISD1, CISD2, CLEC16A, CNOT4, CSNK2A1, CSNK2A2, CSNK2B, CTSK, CTTN, DELE1, DNM1L, EIF2AK1, EIF2AK3, EIF2S1, FANCC, FASN, FBXL4, FBXO7, FBXW7, FIS1, FKBP8, FOXO3, FUNDC1, FUNDC2, FZD5, GABARAP, GABARAPL1, GABARAPL2, GBA1, GPX4, GSK3A, HAX1, HDAC6, HIF1A, HK2, HRAS, HSP90AA1, HSP90AB1, HSPA8, HSPA9, HSPD1, HTRA2, HTT, HUWE1, IMMT, IRGM, JUN, KRAS, LRBA, LRPPRC, LRRK2, MAP1LC3A, MAP1LC3B, MAP1LC3B2, MAP1LC3C, MAP2K1, MAP2K2, MAPK14, MAPK8, MARCHF5, MARK2, MDH1, MFF, MFN1, MFN2, MITF, MON1A, MRAS, MTARC2, MTERF3, MTX1, MTX2, MUL1, NBR1, NIPSNAP1, NIPSNAP2, NLRP3, NOD2, NRAS, OGT, OPA1, OPTN, PARK7, PARL, PDK1, PEDS1-UBE2V1, PELO, PGAM5, PHAF1, PHB1, PHB2, PI4KB, PINK1, PPTC7, PRKAA1, PRKN, PTGS2, PTRH2, RAB7A, RAB7B, RB1CC1, RELA, RETREG1, RHOT1, RHOT2, RIMOC1, RNF41, RPS27A, RRAS, RRAS2, SAMM50, SESN2, SIRT1, SIRT3, SLC25A4, SLC25A46, SLC25A5, SNCA, SNX30, SNX7, SP1, SPATA18, SPATA33, SQSTM1, SRC, SREBF1, SREBF2, STK4, STUB1, TAFAZZIN, TBK1, TDRKH, TFE3, TIGAR, TOMM20, TOMM22, TOMM40, TOMM5, TOMM6, TOMM7, TOMM70, TP53, TRAP1, TRIM27, TSC2, TSPO, TUBB, TUFM, UBA52, UBB, UBC, UBE2A, UBE2D2, UBE2D3, UBE2L3, UBE2N, UBE2V1, ULK1, ULK2, USP15, USP30, USP35, USP36, USP8, VCP, VDAC1, VDAC2, VDAC3, VPS13C, VPS13D, WDR26, WDR45, WDR45B, WIPI1, WIPI2
Column: Table1.xlsx-Sheet1-MRGs

Paper: PMC12151840
